Paper: PMC8092598
Gene lists read by software from the paper's tables and supplementary files (Rummagene). Names were converted to human gene symbols, whatever the organism studied; row order is not kept.

Column: pnas.2023157118.sd02.xlsx-6528-PreyGene
Genes (112): ACACA ACACB ACTB ARG1 ARRB2 ATP1A1 BCKDHB BRSK2 BUD31 CALML5 CASP14 CCDC124 CHERP CSTA CUL2 DCD DDX5 DNAJA1 DNAJA2 DSC1 DSG1 DSP EEF1A1 FAHD1 FKBP3 FLG FLG2 FUBP3 GANAB GAPDH GGCT GGH H1-6 HLA-A HLA-C HRNR HSP90AB1 HSP90B1 HSPA1B HSPA5 HSPA8 HSPA9 HSPB1 HSPD1 ICAM5 IRF2BP2 IRS4 JUP KRT1 KRT10 KRT13 KRT14 KRT16 KRT17 KRT2 KRT24 KRT4 KRT5 KRT6A KRT6B KRT77 KRT78 KRT8 KRT80 KRT9 LACRT LCN1 LMNA MCCC1 MCCC2 PARP1 PC PCBP1 PCCA PCCB PCMT1 PHGDH PKP1 PLOD2 PPIB PPL PRDX2 PRDX4 PRSS1 RBM17 RNF220 RPL22 RPL23 RPL38 RPS14 RPS27 RPS3A RPS4X S100A9 SEC61A1 SERPINB4 SET SFN SLC25A3 SLC25A5 SLC25A6 TGM1 TGM3 TUBA1A TUBA4A TUBB TUBB4B U2SURP UGGT1 YTHDF2 ZC4H2 ZYG11B

Column: pnas.2023157118.sd01.xlsx-6541-PreyGene
Genes (283): A2ML1 ABCF1 ACACA ACTB ACTBL2 ACTC1 AIFM1 AMY2B ANXA2 APEX1 ARG1 ARGLU1 ARRB2 ATP1A1 ATP2A2 ATP5F1A ATP5F1B AZGP1 BASP1 BLMH BPIFB1 BUB3 C1orf35 CACYBP CALML5 CANX CASP14 CCDC124 CDSN CGGBP1 CHERP CHMP1A CLPB CNBP CPA4 CRKL CSNK1D CSNK1E CSRP2 CSTA CSTB CUL2 DCD DDX17 DDX3X DDX41 DDX5 DEK DENR DNAJA1 DNAJA2 DNAJB11 DNAJC8 DRG1 DSC1 DSC3 DSG1 DSP EDF1 EEF1A1 EIF1AX EIF2A EIF4A1 EIF5 EIF6 ELOB ELOC ENO1 FAM32A FAU FEN1 FKBP3 FLG FLG2 FRG1 FUBP1 FUBP3 FUS GANAB GAPDH GGCT GSDMA H2AC12 H2BC12 HAL HAX1 HLA-A HMGB1 HMGB2 HMGB3 HMGN1 HMGN2 HNRNPF HNRNPH1 HNRNPK HNRNPL HNRNPM HRNR HSP90AA1 HSP90AB1 HSPA1B HSPA1L HSPA2 HSPA5 HSPA8 HSPA9 HSPB1 HSPD1 HSPE1 IMPDH2 IRF2BP2 JUP KHSRP KIN KPRP KRT1 KRT10 KRT13 KRT14 KRT15 KRT16 KRT17 KRT2 KRT23 KRT24 KRT25 KRT27 KRT3 KRT31 KRT33A KRT4 KRT5 KRT6A KRT6B KRT6C KRT7 KRT71 KRT72 KRT73 KRT75 KRT76 KRT77 KRT78 KRT8 KRT80 KRT82 KRT9 LAMP1 LCN1 LDHA LDHB LMNA LTF LUC7L LUC7L2 LUC7L3 MANF MAP7D2 MAZ MCCC1 MCCC2 MCTS1 MFAP1 MPG MRRF NACA NCCRP1 NOLC1 NONO NPM1 NUCLEOLIN P4HB PA2G4 PARK7 PARP1 PC PCBP1 PCBP2 PCCA PCMT1 PDAP1 PDCD6 PDIA3 PDIA5 PELO PHB1 PHF6 PHGDH PIGR PIP PKM PKP1 PLPBP POLDIP3 POTEF PPA1 PPIB PPIL4 PRDX2 PRPF38B PRSS1 PRSS3 PSIP1 PSMB5 PTBP1 PUF60 PYGM RAN RBM14 RBM17 RBM39 RCC2 RCN2 RNF220 RP9 RPL11 RPL22 RPL22L1 RPL23 RPL30 RPL38 RPS15A RPS16 RPS17 RPS18 RPS19 RPS20 RPS23 RPS25 RPS27 RPS27L RPS28 RPS29 RPS3 RPS4X RPS7 RPSA S100A7 S100A8 S100A9 SBSN SERBP1 SERPINB12 SERPINB3 SERPINH1 SET SF1 SFPQ SLC25A3 SLC25A4 SLC25A5 SLC25A6 SMNDC1 SNRNP27 SRP9 SRSF3 SUB1 TFAM TGM1 TGM3 THYN1 TMA16 TMA7 TOP1 TPI1 TUBA1B TUBA1C TUBA4A TUBB TUBB2A TUBB4A TUBB6 TUFM U2AF2 UBA52 UPF3B VIM VRK1 YARS1 YWHAZ ZC3H15 ZCCHC17 ZYG11B
